Paper: PMC12790148
Gene lists read by software from the paper's tables and supplementary files (Rummagene). Names were converted to human gene symbols, whatever the organism studied; row order is not kept.

Column: mmc1.docx-4-Cytokine
Genes (18): CALCA, CCL2, CCL5, CXCL10, CXCL9, IL10, IL13, IL15, IL17A, IL2, IL3, IL4, IL5, IL6, IL7, IL9, LIF, VEGFA
